Paper: PMC5451634
Gene lists read by software from the paper's tables and supplementary files (Rummagene). Names were converted to human gene symbols, whatever the organism studied; row order is not kept.

Column: fimmu-08-00607.nxml--Gene
Caption: the malignant exosome group compared to the benign ascite exosome group (Figure 2; Table **1**)  Profiler PCR array results for exosome-treated peripheral blood lymphocytes (malignant group vs. benign group)CCL2CCL4CCL5CCL18CCL20CCL28CXCL1CXCL2CXCL5CXCL8CXCL10CXCL11CSF1FOXP3GBP1GZMBIFNGIL1BIL2IL6IL12AIL15MICASPP1STAT3VEGFAHLA-AHLA-B
Genes (28): CCL18 CCL2 CCL20 CCL28 CCL4 CCL5 CSF1 CXCL1 CXCL10 CXCL11 CXCL2 CXCL5 CXCL8 FOXP3 GBP1 GZMB HLA-A HLA-B IFNG IL12A IL15 IL1B IL2 IL6 MICA SPP1 STAT3 VEGFA
